Paper: PMC11005023
Source: Rummagene, which extracts columns of genes from supplementary tables. Genes are given as human symbols even where the study used another organism, and not in the table's order.

Column: v1.xml-Table_2-Gene_name
Genes (29): TPI1, SPOCK2, GPI, CDHR1, ABI3BP, ITIH3, IGF2BP3, SEZ6, QPCT, PKM, GAPDH, FAM3C, ITIH2, GSTP1, VGF, BASP1, HSPG2, CHGB, FETUB, MYOC, LSAMP, KRT17, TMSB4X, PRELP, SAMD9L, C8A, C8B, ITIH1, PFN1

Column: v1.xml-Table_4-Gene_name
Genes (47): DSP, ARPC3, KRT17, S100A11, KRT9, PIP, APOL1, PRTN3, LTF, GSTP1, GPI, BASP1, S100A12, CORO1A, PGLYRP1, SERPINA5, CP, RS1, PFN1, GPX3, COL18A1, VASP, ACTG1, HRNR, KRT6A, KRT14, TKT, RARRES2, DCD, SERPINB1, MYL6, LCN2, LCP1, ACTB, LDHA, MYH9, ELANE, ACTN1, MMP2, SBSN, QPCT, CRYBB2, DAG1, KRT1, ARHGDIB, GAPDH, CPN2
